Paper: PMC5417662
Source: Rummagene, which extracts columns of genes from supplementary tables. Genes are given as human symbols even where the study used another organism, and not in the table's order.

Column: pone.0177194.s001.doc-0-Gene
Caption: from Life Technologies. Detailed information on the used assays is enclosed in Supplementary Information (**S1 File**)  Detailed information on the used TaqMan Copy Number Assays (Life Technologies).(DOC)  Click here for additional data file
Genes (5): FCGR2A FCGR3A FCGR2C FCGR2B FCGR3B
